Gene lists read by software from the paper's tables and supplementary files (Rummagene). Names were converted to human gene symbols, whatever the organism studied; row order is not kept.

Genes (8): CNN3 CPT1B DYTN GNL3L ISCU KDM6B MUC19 YDJC
Column: ijms-25-01403.nxml-Table_1-Accession

Paper: PMC10855978
